Paper: PMC7297747
Gene lists read by software from the paper's tables and supplementary files (Rummagene). Names were converted to human gene symbols, whatever the organism studied; row order is not kept.

Column: ECE3-10-4652-s002.xlsx-SiTable1-ID
Caption: All DNA yield (Qubit and NanoDrop) and qPCR values are reported in SI Table **S1**  Table S1  Click here for additional data file
Genes (42): FAU, HTR1E, KRT1, KRT10, KRT14, KRT15, KRT16, KRT17, KRT18, KRT19, KRT20, KRT23, KRT24, KRT25, KRT26, KRT27, KRT3, KRT31, KRT32, KRT34, KRT36, KRT4, KRT5, KRT7, KRT9, PSMD1, RPS13, RPS15, RPS16, RPS17, RPS18, RPS19, RPS20, RPS21, RPS23, RPS24, RPS25, RPS26, RPS27, RPS28, RPS29, RPS5
